Paper: PMC12598407
Gene lists read by software from the paper's tables and supplementary files (Rummagene). Names were converted to human gene symbols, whatever the organism studied; row order is not kept.

Column: ALZ-21-e70760.nxml-TABLE_3-Unnamed_3
Genes (14): CTSH SCIMP SHARPIN MME GRN CASS4 TMEM106B SORL1 WNT3 UMAD1 ICA1 TNIP1 MINDY2 PTK2B

Column: ALZ-21-e70760-s002.docx-6-Unnamed_3
Genes (5): KCNMB2 DPP6 UNC13A ABCC9 HLA-DQA2
